Paper: PMC9643474
Gene lists read by software from the paper's tables and supplementary files (Rummagene). Names were converted to human gene symbols, whatever the organism studied; row order is not kept.

Column: 41419_2022_Article_5356.nxml--MRPL_mitochondrial_ribosomal_proteins_large_39S-subunit
Caption: thermal stability upon VDT treatment of whom 29 were of mitochondrial origin (see Table **1**)  List of proteins with reduced thermal stability upon VDT treatmentMRPL2MRPL4MRPL13MRPL15MRPL19MRPL21MRPL28MRPL37MRPL38MRPL40MRPL47MRPL58MRPS (mitochondrial ribosomal proteins; small 28S-subunit)MRPS10MRPS14MRPS15MRPS17MRPS18BMRPS22MRPS26MRPS29Other mitochondrial proteinsALDH2C1QBPCYCSHADHIDH2PDHA1PDHBSUCLG1SUCLG2Other non-mitochondrial proteinsACAA1AP1B1AP2M1BCCIPFAHD2AGALEHACL1LRWD1OARD1PRCCRGS14RNF20RNMTRRP1B
Genes (43): ACAA1 ALDH2 AP1B1 AP2M1 BCCIP C1QBP CYCS DAP3 FAHD2A GALE HACL1 HADH IDH2 LRWD1 MRPL13 MRPL15 MRPL19 MRPL2 MRPL21 MRPL28 MRPL37 MRPL38 MRPL4 MRPL40 MRPL47 MRPL58 MRPS10 MRPS14 MRPS15 MRPS17 MRPS18B MRPS22 MRPS26 OARD1 PDHA1 PDHB PRCC RGS14 RNF20 RNMT RRP1B SUCLG1 SUCLG2
